Source: Rummagene, which extracts columns of genes from supplementary tables. Genes are given as human symbols even where the study used another organism, and not in the table's order.

Genes (76): GATAD2A, FADS2, LPL, AGPS, TENT4A, ABLIM2, ROCK1, ZNF385D, CDH8, MAF, GCKR, PDHA2, COL5A1, PLEK, CETP, TMEM229B, ACSL1, PKD2L1, CDK17, DLG2, PIGH, PTPRN2, SYT9, COL26A1, LPAR2, GATM, TBX18, KLF12, BLK, SHTN1, ALG1, SGPP1, SLCO1B1, CERS4, LPA, KAZN, VWA3B, ZNF600, PCDH20, SEC61G, GNAL, TMEM86B, ILKAP, ABHD3, GALNT16, CNTNAP4, SYNE2, CD33, KCNH7, SYT1, DHRS12, PLEKHH1, MBOAT7, PDXDC1, SYNGR1, ALG14, PAQR9, ANKRD30A, ITGA9, ATP10D, APOA5, LIPC, PNLIPRP2, PLD2, GLTPD2, FADS1, PDE4D, AGPAT1, KLHL17, TNFAIP3, MFSD2A, NTAN1, SCD, OR8I2, SPTLC3, ELOVL2
Column: 18_2020_3715_MOESM1_ESM.xlsx-Supplementary_Table_3-Unnamed_3
Caption: Supplementary file1 (XLSX 63 KB)

Paper: PMC8004487
